Paper: PMC5787040
Gene lists read by software from the paper's tables and supplementary files (Rummagene). Names were converted to human gene symbols, whatever the organism studied; row order is not kept.

Column: gim201797x3.xlsx-Overview-Gene
Caption: Click here for additional data file
Genes (237): ABCA4, ABCC6, ABHD12, ACBD5, ADAM9, ADAMTS18, ADGRA3, ADGRV1, ADIPOR1, AGBL5, AHI1, AIPL1, ALMS1, ARL2BP, ARL3, ARL6, ATF6, ATXN7, BBIP1, BBS1, BBS10, BBS12, BBS2, BBS4, BBS5, BBS7, BBS9, BEST1, C1QTNF5, CA4, CABP4, CACNA1F, CACNA2D4, CAPN5, CC2D2A, CDH23, CDH3, CDHR1, CEP164, CEP250, CEP290, CERKL, CHM, CIB2, CLN3, CLRN1, CNGA1, CNGA3, CNGB1, CNGB3, CNNM4, COL11A1, COL2A1, COL9A1, CRB1, CRX, CSPP1, CTNNA1, CYP4V2, DHDDS, DHX38, DRAM2, DTHD1, EFEMP1, ELOVL4, EMC1, EXOSC2, EYS, FAM161A, FLVCR1, FSCN2, FZD4, GDF6, GNAT1, GNAT2, GNB3, GNPTG, GPR179, GRK1, GRM6, GUCA1A, GUCA1B, GUCY2D, HARS1, HGSNAT, HK1, HMCN1, HMX1, IDH3B, IFT140, IFT172, IFT27, IFT38, IMPDH1, IMPG1, IMPG2, INPP5E, INVS, IQCB1, ITM2B, JAG1, KCNJ13, KCNV2, KIAA1549, KIF11, KLHL7, LAMA1, LCA5, LRAT, LRIT3, LRP5, LZTFL1, MAK, MAPKAPK3, MERTK, MFN2, MFRP, MFSD8, MKKS, MKS1, MTTP, MVK, MYO7A, NBAS, NDP, NEK2, NEUROD1, NMNAT1, NPHP1, NPHP3, NPHP4, NR2E3, NR2F1, NRL, NYX, OAT, OFD1, OPA1, OPA3, OPN1LW, OPN1MW, OPN1SW, OR2W3, OTX2, PANK2, PAX2, PCDH15, PCYT1A, PDE6A, PDE6B, PDE6C, PDE6G, PDE6H, PEX1, PEX7, PGK1, PHYH, PITPNM3, PLA2G5, PLK4, PNPLA6, POC1B, POMGNT1, PRCD, PRDM13, PROM1, PRPF3, PRPF31, PRPF4, PRPF6, PRPF8, PRPH2, PRPS1, RAB28, RAX2, RBP3, RBP4, RD3, RDH11, RDH12, RDH5, RGR, RGS9, RGS9BP, RHO, RIMS1, RLBP1, ROM1, RP1, RP1L1, RP2, RP9, RPE65, RPGR, RPGRIP1, RPGRIP1L, RS1, RTN4IP1, SAG, SDCCAG8, SEMA4A, SLC24A1, SLC25A46, SLC7A14, SNRNP200, SPATA7, SPP2, TEAD1, TIMM8A, TIMP3, TMEM126A, TMEM237, TOPORS, TREX1, TRIM32, TRNT1, TRPM1, TSPAN12, TTC8, TTLL5, TTPA, TUB, TUBGCP4, TUBGCP6, TULP1, UNC119, USH1C, USH1G, USH2A, VCAN, WDPCP, WDR19, WFS1, WHRN, ZNF408, ZNF423, ZNF513

Column: gim201797a.nxml--Gene_size
Caption: 29 unrelated families, 21 of which are unique and 13 of which are novel (**Table 2**)  Overview of CNVs identified in this studyBEST1EYSKCNV2MERTKOPA1PCDH15PDE6GPRPH2SPATA7USH2A
Genes (30): ADAMTS18, ADGRA3, ADGRV1, AHI1, ALMS1, ATF6, BBS9, CDH23, CERKL, CHM, CNGB3, COL11A1, CRB1, CTNNA1, EYS, HMCN1, IMPG1, INVS, KIAA1549, LAMA1, NBAS, PCDH15, RIMS1, SDCCAG8, TEAD1, TRPM1, TTLL5, USH2A, WDPCP, ZNF423

Column: gim201797a.nxml--LINE_and_LTR_repeats
Caption: 29 unrelated families, 21 of which are unique and 13 of which are novel (**Table 2**)  Overview of CNVs identified in this studyBEST1EYSKCNV2MERTKOPA1PCDH15PDE6GPRPH2SPATA7USH2A
Genes (30): ABCC6, ADGRV1, ALMS1, BBS9, CDH23, CDH3, CEP250, CLN3, CRX, CTNNA1, DHDDS, EYS, FAM161A, HK1, HMCN1, INVS, KIAA1549, KIF11, NBAS, OPA3, PCDH15, PCYT1A, PDE6A, PNPLA6, RIMS1, TTLL5, USH2A, WDPCP, WHRN, ZNF423

Column: gim201797a.nxml--Unnamed_6
Caption: 29 unrelated families, 21 of which are unique and 13 of which are novel (**Table 2**)  Overview of CNVs identified in this studyBEST1EYSKCNV2MERTKOPA1PCDH15PDE6GPRPH2SPATA7USH2A
Genes (29): ABCC6, ARL3, BBS1, CDH3, CEP250, CLN3, CRX, CTNNA1, DHDDS, FAM161A, GPR179, HK1, IFT38, KIAA1549, KIF11, NMNAT1, NYX, OPA3, PCYT1A, PNPLA6, PRCD, PRPF3, PRPF8, PRPH2, RAX2, ROM1, RPGRIP1, SEMA4A, ZNF408

Column: gim201797a.nxml--Unnamed_9
Caption: 29 unrelated families, 21 of which are unique and 13 of which are novel (**Table 2**)  Overview of CNVs identified in this studyBEST1EYSKCNV2MERTKOPA1PCDH15PDE6GPRPH2SPATA7USH2A
Genes (30): ADGRA3, ADGRV1, ALMS1, ATF6, BBS9, CAPN5, CC2D2A, CDH23, CEP290, CNGB3, CTNNA1, EYS, HMCN1, INVS, KIZ, MERTK, MYO7A, NBAS, PCDH15, PITPNM3, PLA2G5, PROM1, RIMS1, TEAD1, TRPM1, TTC8, TTLL5, USH2A, WDPCP, ZNF423

Column: gim201797a.nxml--Unnamed_12
Caption: 29 unrelated families, 21 of which are unique and 13 of which are novel (**Table 2**)  Overview of CNVs identified in this studyBEST1EYSKCNV2MERTKOPA1PCDH15PDE6GPRPH2SPATA7USH2A
Genes (30): ABCC6, ACBD5, ADIPOR1, BBS4, CA4, CDHR1, CIB2, CLN3, CNNM4, CRB1, CSPP1, GPR179, HMX1, IMPDH1, LCA5, NPHP1, NPHP4, NR2F1, OPN1SW, PCDH15, PCYT1A, POMGNT1, PRPF6, RBP3, RGR, RGS9, RPGRIP1L, SDCCAG8, SLC24A1, TRPM1

Column: gim201797a.nxml--Gene
Caption: 29 unrelated families, 21 of which are unique and 13 of which are novel (**Table 2**)  Overview of CNVs identified in this studyBEST1EYSKCNV2MERTKOPA1PCDH15PDE6GPRPH2SPATA7USH2A
Genes (10): BEST1, EYS, KCNV2, MERTK, OPA1, PCDH15, PDE6G, PRPH2, SPATA7, USH2A

Column: gim201797x2.xlsx-Sheet1-Gene
Caption: Click here for additional data file
Genes (80): ABCA4, ABCC6, ABHD12, ADGRV1, AHI1, ALMS1, ARL6, BBS1, BBS2, BBS4, BBS5, BBS7, BBS9, BEST1, CACNA1F, CACNA2D4, CAPN5, CC2D2A, CDH23, CDH3, CEP290, CHM, CLN3, CNNM4, COL11A1, COL2A1, CRX, CYP4V2, DTHD1, EYS, FZD4, GDF6, GNAT2, GRK1, GUCY2D, HGSNAT, IMPG2, JAG1, KCNV2, LAMA1, LCA5, LRP5, MERTK, MFN2, MTTP, MYO7A, NDP, NMNAT1, NPHP1, NPHP4, NR2E3, NR2F1, NYX, OAT, OPA1, OTX2, PAX2, PCDH15, PDE6A, PRDM13, PRPF31, PRPH2, RHO, RLBP1, RP2, RPGR, RPGRIP1, RS1, SAG, SDCCAG8, SNRNP200, SPATA7, TIMM8A, TMEM237, TRPM1, TSPAN12, TUBGCP4, USH1C, USH2A, WFS1

Column: gim201797x5.docx-0-Gene
Caption: Click here for additional data file
Genes (14): ABCA4, ABCC6, CHM, CLN3, EYS, JAG1, NPHP1, OPA1, OTX2, PCDH15, PRPF31, RPGR, RS1, USH2A
